Paper: PMC4776409
Source: Rummagene, which extracts columns of genes from supplementary tables. Genes are given as human symbols even where the study used another organism, and not in the table's order.

Column: 13104_2015_Article_1742.nxml--Gene
Caption: observed 143 recurrent CNAs with 129 gains (90 %) on 3q of B-cells (Table **5**)  Recurrent Copy Number Aberrations (CNA) in CD19+ B-cells. 143 CNA had been observedFAF1C1orf168ALKMGAT5THRBLOC255025ABI3BPDZIP3ZBTB20GAP43LSAMPTMEM39AKTELC1C3orf1CD80ADPRHHSPBAP1DIRC2LOC100129550SEC22APTPLBMYLKCCDC14KALRNUMPSZNF148ALDH1L1TXNRD3IT1CHCHD6KLHDC6RUVBL1EEFSECGATA2LOC90246C3orf27TMCC1COL6A4P2MRPL3SNORA58CPNE4TMEM108TOPBP1RYKANAPC13CEP63EPHB1PPP2R3ASOX14CLDN18ARMC8TXNDC6ESYT3CEP70FAIMPIK3CBLOC729627LOC389151FLJ46210BPESC1PISRT1MRPS22COPB2NMNAT3CLSTN2TRIM42SLC25A36SLC9A9PLSCR4PLSCR5AGTR1P2RY13MED12LSGEFMMEVEPH1C3orf55MLF1C3orf57OTOL1SIBCHEZBBXMDS1TERCARPM1MYNNLRRC34TNIKNLGN1NAALADL2TBL1XR1KCNMB2USP13PEX5LCCDC39YEATS2MAP6D1PARLVPS8ETV5DGKGCRYGSTBCCD1DNAJB11AHSGFETUBST6GAL1MASP1RTP4SSTFLJ42393LPPTP63CLDN1CLDN16TMEM207C3orf59MGC2889HRASLSATP13A5ATP13A4OPA1GP5ATP13A3TM4SF19UBXN7DLG1FYTTD1LRCH3RPL35AIQCGLMLNSLC4A4NELL1NPAS3LOC283914TPTEDHRSXEDA2RUSP9Y
Genes (123): LSAMP, OPA1, KBTBD12, CLDN1, POGLUT1, CPNE4, AHSG, NLGN1, MASP1, RYK, TMCC1, ATP13A4, LPP, ZBTB20, ALDH1L1, SEC22A, BCHE, TMEM39A, KALRN, FAIM, EPHB1, TIMMDC1, SLC25A36, CHCHD6, ADPRH, ZBBX, MME, MAP6D1, ACTRT3, SST, EEFSEC, FYB2, DHRSX, PPP2R3A, NPAS3, VEPH1, HACD2, OTOL1, MYNN, GAP43, LRCH3, ST6GAL1, GATA2, SLC49A4, DLG1, PEX5L, TMEM207, PLAAT1, SPTSSB, LMLN, ATP13A3, PIK3CB, FAF1, TPTE, TBL1XR1, ARMC8, ANAPC13, ETV5, TMEM108, DZIP3, RUVBL1, TRIM42, TP63, TOPBP1, LRRC34, CRYGS, NAALADL2, SLC4A4, NMNAT3, ESYT3, DRC9, KCNMB2, MED12L, TXNRD3, RPL35A, FYTTD1, USP13, ARHGEF26, MYLK, EDA2R, AGTR1, USP9Y, TNIK, PLSCR5, PARL, MRPS22, CEP70, SLC9A9, UMPS, HSPBAP1, NME9, SOX14, PLSCR4, CLDN18, CCDC14, UBXN7, MRPL3, ALK, ABI3BP, CD80, ATP13A5, VPS8, MGAT5, ZNF148, CLDN16, YEATS2, TM4SF19, DNAJB11, MLF1, SI, GP5, P2RY13, MB21D2, DGKG, RTP4, TBCCD1, CLSTN2, COPB2, CEP63, CCDC39, THRB, FETUB, NELL1
